Paper: PMC13637952
Gene lists read by software from the paper's tables and supplementary files (Rummagene). Names were converted to human gene symbols, whatever the organism studied; row order is not kept.

Column: v1.xml-Table_1-RCCC
Genes (10): CCND2 ASXL1 SETD2 CDK6 PBRM1 KDM5C KDM5A ARID1A VHL BAP1

Column: v1.xml-Table_1-Unnamed_5
Genes (9): KDM6A TP53 TERT STAG2 CDKN2B CDKN2A ARID1A ERBB2 PIK3CA

Column: v1.xml-Table_1-Unnamed_11; v1.xml-Table_1-Unnamed_13
Genes (9): CDK12 ATM CDKN2B TP53 MYC PIK3CA CDKN2A AR PTEN
